Paper: PMC5630028 (part 1 of 4)
Gene lists read by software from the paper's tables and supplementary files (Rummagene). Names were converted to human gene symbols, whatever the organism studied; row order is not kept.

Column: supp_gr.220533.117_Supplemental_File_S6.xlsx-Direct_p53_target_genes-Unnamed_1
Caption: Supplemental Material
Genes (281): ABCA12, ABCB9, ACER2, ACTA2, ADCY7, ADIRF, ADRB2, AEN, AK3, AKAP13, ALDH1A3, AMZ2, ANKRA2, ANKRD65, ANXA4, APOBEC3C, APOBEC3D, APOBEC3H, ARHGAP42, ARPC2, ASCC3, ASTN2, ATF3, AXL, BAX, BBC3, BLCAP, BLOC1S2, BTG2, CALR, CAMK2G, CASK, CATSPERG, CAVIN2, CCDC90B, CCNG1, CD82, CDC42BPG, CDC42SE1, CDIP1, CDKN1A, CEL, CEP85L, CGB7, CLCA2, CLP1, CMBL, CMTM3, CNOT6, COBLL1, COL17A1, CPEB2, CPSF4, CROT, CRPPA, CSF1, CSNK1G1, CUEDC1, CYFIP2, CYSRT1, DAO, DCP1B, DDB2, DDIT4, DGKA, DHRS3, DMTN, DNAI3, DQX1, DRAM1, DSCAML1, DTX4, DUSP14, DYRK3, E2F7, EDA2R, EDN2, EFCAB10, EFNB1, EI24, EML2, EPS8L2, ETV7, FAS, FBXO22, FBXW7, FDXR, FHL2, FOSL1, GADD45A, GASK1B, GATC, GBE1, GDF15, GIT1, GJB5, GM2A, GNA13, GPC1, GPD1L, GPR132, GPR87, GPX1, GRIN2C, H2BC11, HES2, HSPA4L, ICAM4, IER3, IGFBP7, IKBIP, INKA2, INPP1, IP6K3, IQCN, ISCU, ISG20, ITFG1, IZUMO1R, KANK3, KCNJ12, KCNN4, KCTD11, KLHDC7A, KLHL30, KLRG2, KPLCE, KRT15, LAMA3, LCE1B, LCE1E, LCN15, LDB1, LIF, LPXN, LRP1, LRPAP1, LYPD6B, MARCHF8, MARVELD2, MBD6, MBNL2, MDM2, MFGE8, MGRN1, MICOS13, MIMS2, MTA2, MYO9B, NADSYN1, NDUFAF8, NHLH2, NINJ1, NOTCH1, NTPCR, NUPR1, NYNRIN, ORAI3, PADI4, PANK1, PARD6B, PARD6G, PCNP, PDE4C, PGAP1, PGF, PGPEP1, PHLDA3, PHPT1, PIDD1, PLCXD2, PLK2, PLK3, PLXNB2, PMAIP1, PNPO, POLH, POLR3GL, PORCN, POU2F2, PPM1D, PRAG1, PRDM1, PRKAB1, PRKAB2, PRKD2, PRKX, PROM2, PSMC4, PSTPIP2, PTK2B, PTP4A1, PTRH1, RAB1A, RAP2B, REV3L, RHOD, RNF19B, RNF224, RPS19, RPS27L, RRAD, RRM2B, RXRA, S100A2, SAC3D1, SBF1, SCN4B, SCRIB, SERINC5, SERPINB5, SERPINE1, SERTAD1, SESN1, SESN2, SFN, SHANK2, SLC12A4, SLC25A45, SLC30A1, SMAD3, SNCG, SPATA18, SRA1, SRSF8, STOM, STX17, SULF2, SUSD6, SYTL1, TCAIM, TCP11L1, TEPSIN, TGFA, TIGAR, TIMM21, TLR3, TM7SF3, TMEM253, TMEM63B, TMEM64, TMEM68, TMPRSS4, TNFRSF10A, TNFRSF10B, TNFRSF10C, TNFRSF10D, TNFSF4, TP53I3, TP53INP1, TRAF4, TRAK1, TRIAP1, TRIM22, TRIM26, TRIM32, TRIM35, TRIM55, TSKU, TSLIG3C, TSPAN11, TSPEAR, TUBB6, VPS13D, VWCE, XPC, YBX3, ZBTB7B, ZDHHC5, ZFAND5, ZMAT3, ZNF337, ZNF33A, ZNF33B, ZNF385A, ZNF423, ZNF488, ZNF524, ZNF561, ZNF707, ZNF79

Column: supp_gr.220533.117_Supplemental_File_S8_shRNA_screen_data.xlsx-TP53TARGET_library-Unnamed_1
Caption: Supplemental Material
Genes (325): ABCA1, ABCA12, ABCB1, ABCB9, ABHD4, ACER2, ACTA2, ADAMTS7, ADGRB1, ADGRG1, ADIG, AEN, AIFM2, AKAP9, AKR1B10, ALDH4A1, ALOX5, AMZ2, ANKRA2, ANKUB1, ANLN, ANXA4, APAF1, APC, APOBEC3C, APOBEC3D, APOBEC3H, ARAP2, ARHGAP30, ARID3A, ASCC3, ASS1, ASTN2, ATF3, ATP2B2, BAX, BBC3, BCL2L14, BCL6, BDKRB2, BID, BIRC5, BLOC1S2, BMP7, BNIP3L, BTG2, C2orf66, C6orf58, CASP1, CASP10, CASP6, CAV1, CBS, CCDC90B, CCNG1, CCNK, CD82, CDC25C, CDC42BPG, CDKN1A, CEP85L, CES2, CFAP144, CHAC1, CHMP4C, CMBL, COL17A1, COL18A1, COL20A1, COL21A1, COL4A1, COL5A1, COL6A3, COP1, CPE, CPN1, CPO, CRIP2, CRYZ, CSF1, CSNK1G1, CTSD, CTSF, CX3CL1, CYFIP2, CYP21A2, CYP4F3, DAO, DCP1B, DDB2, DDIT4, DDR1, DEF6, DGKA, DGKI, DKK1, DNAI3, DNMT1, DOCK8, DPEP1, DRAM1, DUOX1, DUSP1, DUSP14, DUSP5, EBI3, EDN2, EEF1A1, EFNB1, EGFR, ENC1, EPHA2, EPN3, EPS8L2, ERCC5, ESRRB, FAM194C, FANCC, FAS, FBXO22, FBXW7, FDXR, FOSL1, FRMPD2, FXYD3, GADD45A, GAMT, GBE1, GDF15, GJB5, GLS2, GML, GPR87, GPX1, GRIN2C, GSS, HES2, HGF, HHAT, HIC1, HRAS, HSP90AB1, HSPA4L, HSPA8, HTT, ICAM1, IER3, IGFBP3, IKBIP, INKA2, INPP1, INPP5D, IRF5, ISCU, ITGA3, ITGA9, KANK3, KCNC2, KCNN4, KDM4B, KLHDC7A, KRT15, KRT8, KSR1, LAMA3, LAPTM5, LDLRAD1, LGALS3, LIF, LRP1, LYNX1, MAD1L1, MCC, MDM2, MET, MGAM, MGMT, MICALL1, MIMS2, MLH1, MMP2, MSH2, MYBPC3, NADSYN1, NDRG1, NDRG4, NECTIN4, NINJ1, NLRC4, NOS3, NTF3, NTPCR, NTRK2, ODC1, ORAI3, P2RX6, PANK1, PARD6G, PCARE, PCBP4, PCNA, PDE4C, PDGFC, PERP, PGAP1, PGF, PGPEP1, PHLDA3, PIDD1, PKP1, PLAGL1, PLCL2, PLEKHG1, PLK2, PLK3, PLXNB3, PMAIP1, PML, PMS2, PNLIPRP2, POLH, POLK, PPM1D, PPM1J, PRDM1, PRKAB1, PRKAB2, PRKN, PRKX, PROM2, PSTPIP2, PTEN, PTK2, PTP4A1, PTPRE, PTPRU, PYCARD, RABGGTA, RAD51C, RB1, RBM38, RETSAT, RFNG, RGCC, RGS12, RHOD, RINL, RNF144B, RNF19B, RPS27L, RRM2B, S100A2, SAC3D1, SCARA3, SCD, SCGB1D2, SCN2A, SCN3B, SCO2, SDC1, SEMA3B, SERPINB5, SERPINE1, SERTAD1, SESN1, SESN2, SF3B6, SFN, SGK2, SH2D1A, SHBG, SIDT2, SLC30A1, SLC44A5, SLC60A1, SPRY1, STEAP3, SULF2, SUSD6, SYTL1, TAF3, TAP1, TCERG1L, TCP11L1, TGFA, TIGAR, TM7SF3, TMEM63B, TMEM68, TNFAIP8, TNFRSF10A, TNFRSF10B, TNFRSF10C, TNFRSF10D, TOB1, TP53, TP53AIP1, TP53I11, TP53I3, TP53INP1, TP63, TP73, TRAF4, TRIAP1, TRIM22, TRPM2, TSC2, TSKU, TTC28, TYRP1, UBD, UIMC1, UNC5B, VCAN, VDR, VWCE, WRAP73, XPC, XRCC5, ZMAT3, ZNF219, ZNF337, ZNF561, ZNF654, ZNF79

Column: supp_gr.220533.117_Supplemental_File_S1_GROseq_data.xlsx-HCT116-Unnamed_5
Caption: Supplemental Material
Genes (101): ACER2, ACTA2, AEN, AMZ2, ANKRA2, ANXA4, APAF1, APOBEC3C, APOBEC3D, ASCC3, ATF3, BAX, BBC3, BLOC1S2, BTBD19, BTG2, CCDC90B, CCNG1, CDC42BPG, CDKN1A, CMBL, CYFIP2, DCP1B, DDB2, DDIT4, DGKA, DRAM1, DUSP14, EFNB1, EGR1, EPS8L2, FAS, FBXO22, FBXW7, FDXR, FHL2, GADD45A, GALNT5, GDF15, GOLIM4, GRIN2C, HES2, IKBIP, INKA2, INPP1, ISCU, ITGA3, KANK3, KCNN4, LAMA3, LAMC1, LPXN, MCM5, MDM2, NADSYN1, NTPCR, PANK1, PARD6G, PCNA, PGAP1, PGPEP1, PHLDA3, PLK2, PLK3, POLH, PPM1D, PRDM1, PRKAB1, PRKX, PSTPIP2, PTP4A1, RAP2B, RNF19B, RPS27L, RRM2B, SDC4, SERPINB5, SERPINE1, SERTAD1, SESN1, SESN2, SLC30A1, SUSD6, SYTL1, TCAIM, TCP11L1, TGFA, TIGAR, TM7SF3, TNFRSF10B, TNFRSF10C, TNFRSF10D, TP53INP1, TRAF4, TRIAP1, WRAP73, XPC, YBX3, ZMAT3, ZNF337, ZNF79

Column: supp_gr.220533.117_Supplemental_File_S1_GROseq_data.xlsx-MCF7-Unnamed_5
Caption: Supplemental Material
Genes (98): ACER2, ACSS2, AEN, ANKRA2, ANXA4, ASCC3, BAX, BBC3, BLOC1S2, BTBD19, BTG2, CATSPERG, CCDC90B, CCNG1, CDC42SE1, CDKN1A, CMBL, CYFIP2, DCP1B, DDB2, DRAM1, E2F7, EDA2R, EML2, EPPK1, FAS, FBXO22, FDFT1, FDPS, FDXR, FOSL1, GADD45A, GASK1B, GDF15, GRIN2C, HES2, HMGCR, HMGCS1, HSDL2, HSPA4L, IDI1, IKBIP, INKA2, INSIG1, IQCN, ISCU, LDLR, LPIN1, LSS, MDM2, MSMO1, MVD, MVK, MYC, NOTCH1, NTPCR, NYNRIN, PANK1, PCNP, PDLIM7, PGPEP1, PHLDA3, POLH, PPM1D, PPP4R3A, PRKX, PROM2, PTP4A1, RAB1A, REV3L, RNF19B, RPS19, RPS27L, RRM2B, SCD, SCRIB, SESN1, SESN2, SLC12A4, SPATA18, SQLE, STOM, SUSD6, SYTL1, TIGAR, TM7SF3, TNFRSF10A, TNFRSF10B, TNFRSF10C, TP53I3, TP53INP1, TPM1, TYMS, XPC, ZNF337, ZNF488, ZNF79, ZYX

Column: supp_gr.220533.117_Supplemental_File_S1_GROseq_data.xlsx-SJSA-Unnamed_5
Caption: Supplemental Material
Genes (53): ACER2, AEN, ANXA4, ASCC3, ATF3, BAX, BBC3, BLOC1S2, BTG2, CCNG1, CDKN1A, CTC1, CYFIP2, DDB2, DRAM1, EDA2R, ETV7, FAS, FBXO22, FDXR, GDF15, HSPA4L, IKBIP, INKA2, ISG20, MDM2, NHLH2, PHLDA3, PLK3, POLH, PPM1D, PRAG1, PRDM1, PSTPIP2, PTP4A1, RPS19, RPS27L, RRM2B, SESN1, SESN2, SLC30A1, STOM, SULF2, TAGLN, TGFA, TIGAR, TNFRSF10B, TNFRSF10D, TP53INP1, TRIM22, VWCE, XPC, ZMAT3

Column: supp_gr.220533.117_Supplemental_File_S5_TP53-regulated_gene_classes.xlsx-Sheet1-Unnamed_2
Caption: Supplemental Material
Genes (86): ACER2, ACTA2, AMZ2, ANKRA2, ANXA4, APOBEC3C, APOBEC3D, ASCC3, ATF3, BAX, BBC3, BLOC1S2, BTG2, CCDC90B, CCNG1, CDKN1A, CMBL, CYFIP2, DCP1B, DDB2, DDIT4, DGKA, DRAM1, DUSP14, EFNB1, EPS8L2, FAS, FBXO22, FDXR, FHL2, GADD45A, GDF15, GRIN2C, HES2, IKBIP, INKA2, INPP1, ISCU, KANK3, KCNN4, LAMA3, LPXN, MDM2, NADSYN1, NTPCR, PANK1, PARD6G, PGAP1, PGPEP1, PHLDA3, PLK2, PLK3, POLH, PPM1D, PRDM1, PRKAB1, PRKX, PSTPIP2, PTP4A1, RAP2B, RNF19B, RPS27L, RRM2B, SERPINB5, SERPINE1, SERTAD1, SESN1, SESN2, SUSD6, SYTL1, TCAIM, TCP11L1, TGFA, TIGAR, TM7SF3, TNFRSF10B, TNFRSF10C, TNFRSF10D, TP53INP1, TRAF4, TRIAP1, XPC, YBX3, ZMAT3, ZNF337, ZNF79

Column: supp_gr.220533.117_Supplemental_File_S5_TP53-regulated_gene_classes.xlsx-Sheet1-Unnamed_3
Caption: Supplemental Material
Genes (63): ABCA12, ABCB9, ADCY7, ALDH1A3, APOBEC3H, ASTN2, CD82, CDIP1, CEL, CEP85L, CNOT6, COL17A1, CRPPA, CSNK1G1, CUEDC1, CYSRT1, DMTN, DNAI3, EFCAB10, EI24, GASK1B, GATC, GJB5, GPR87, GPX1, KCNJ12, KCTD11, KLHL30, KRT15, LIF, LRP1, MARCHF8, MIMS2, NDUFAF8, NUPR1, ORAI3, PCNP, PGF, PHPT1, PLCXD2, PMAIP1, PNPO, POLR3GL, PRKAB2, PTRH1, REV3L, RHOD, S100A2, SFN, SNCG, SRA1, SRSF8, STX17, SULF2, TLR3, TMEM63B, TMEM64, TP53I3, TRAK1, TSKU, VPS13D, ZNF33B, ZNF561

Column: supp_gr.220533.117_Supplemental_File_S5_TP53-regulated_gene_classes.xlsx-Sheet1-Unnamed_4
Caption: Supplemental Material
Genes (523): ABAT, ABCA1, ABCD4, ABHD4, ABLIM1, ACHE, ACP6, ADAMTS7, ADAP2, ADGRE2, ADGRG1, ADGRG6, ADIRF, ADM2, AGBL5, AHNAK2, AK1, AKAP19, AKR1B10, ALOX12B, ANK1, ANKRD29, ANKRD33B, ANKS6, APBB2, ARAP1, AREG, ARHGEF3, ARID5B, ARMCX6, ARRB1, ARRDC4, ARVCF, ASB1, ASIC1, ASPHD1, ASS1, ATG13, ATG2B, ATM, ATOSA, ATOSB, ATP8B2, ATXN3, ATXN7L1, ATXN7L3B, B3GNT7, B4GALT7, BAK1, BBS9, BCL2L1, BDNF, BEX2, BIK, BIRC3, BLACAT1, BLCAP, BRMS1L, BRWD3, BSDC1, BTBD10, BTBD8, BTG1, BTN3A1, BTN3A2, C12orf76, C1RL, C1orf116, C1orf210, C2orf68, CALD1, CAMTA2, CATSPERQ, CAV1, CCDC120, CCDC57, CCDC71L, CCDC9B, CCNG2, CDC42SE1, CEACAM1, CEBPZOS, CERS5, CES2, CFLAR, CHMP1B, CHST6, CILK1, CIPC, CLN8, CMTM4, COL27A1, COL4A5, COQ8A, CPEB4, CPLANE2, CREBL2, CTIF, CTNNBIP1, CYB561D1, CYP24A1, CYP4F11, CYP4F3, CYS1, DBNDD1, DCUN1D3, DDIT4L, DENND2D, DEPTOR, DGKQ, DHRS7, DKK1, DOCK3, DOK4, DORIP1, DRAXIN, DSC3, DSE, DUOX1, DUSP11, DUSP16, DUSP18, EDEM2, EEF2, EHF, ELAPOR1, ELAPOR2, ELL2, EOMES, EPM2AIP1, EPN3, EREG, ETFRF1, ETV7, EVI5L, FADS3, FAM78A, FBXO41, FCGBP, FCHSD2, FKBP14, FOXN3, FOXO4, FUCA1, FXYD3, FYN, GABARAPL1, GABARAPL2, GALNT11, GARNL3, GAS7, GID4, GIPR, GJA3, GJB3, GJB4, GLRX, GLTP, GNPTAB, GOLGB1, GPBP1L1, GPR173, GRAMD2A, GRAMD2B, GRAMD4, HECW1, HHAT, HMCN2, HMGA2, HMGN4, HOXB13, HOXB6, HSPG2, ICAM1, IDS, IFNAR1, IFT20, IGSF9B, IKZF5, IL12A, IL17RD, IL18, INPP5D, IQANK1, IRAG1, ITPKC, ITPRIPL2, JCAD, JMY, KAZN, KDM4A, KDM4B, KDM5B, KDM6B, KIAA0040, KIAA1217, KITLG, KLF15, KLF9, KLHDC7A, KLK7, KLK8, KLLN, KSR1, LACC1, LAMC3, LATS2, LDAF1, LHX5, LITAF, LMBR1L, LMTK1, LOXL4, LPAR5, LPIN3, LRATD2, LRP10, LTBP2, LYNX1, LYRM9, MACC1, MAP3K10, MAP3K12, MAPK13, MARCHF2, MARVELD1, MBD5, MBNL2, MBP, MBTPS1, MCC, MEAK7, MED13L, METRNL, METTL27, METTL8, MFAP3L, MFSD6, MGST2, MICALL1, MID1IP1, MKNK2, MMP24OS, MOB3C, MON2, MORN4, MOSMO, MOSPD3, MR1, MRAS, MSI2, MSX1, MTFR1L, MTHFR, MTURN, MVB12B, MXD4, MXI1, MYEOV, MYOM3, MYPOP, NABP1, NAPB, NCKAP5L, NCR3LG1, NDRG4, NECTIN1, NECTIN4, NEU3, NFAT5, NINJ1, NIPAL1, NIPAL3, NLRP1, NOL3, NOPCHAP1, NPAS1, NTN1, NTSR1, NUDT16, NUDT18, OAF, OLFM2, OR51B2, OR51B4, OR51B5, OSBPL5, P2RY2, PCBP4, PCGF3, PCMTD1, PCMTD2, PCNX2, PDCD4, PDGFA, PEAR1, PGBD2, PHYHIP, PHYKPL, PIK3CD, PIK3R2, PIKFYVE, PLAU, PLCB1, PLCD3, PLCL2, PLEKHA8, PLEKHF1, PLEKHG1, PLEKHM3, PLPP6, PLXNB1, PLXNB3, PNRC1, POLD4, POLL, POMGNT1, PORCN, PPARA, PPFIBP1, PPP1R3B, PRKAG2, PRKG2, PRMT2, PROCR, PROM2, PRRG1, PRRG2, PSD4, PTAFR, PTCH1, PTCHD4, PTGES, PTP4A3, PTPN13, PTPN14, PTPRE, PTPRM, PTPRU, R3HDM2, RAB11FIP4, RAB17, RAB2B, RAB37, RAB3A, RAB40B, RAB5B, RABL2B, RALGDS, RAP1GAP2, RASAL1, RASGEF1A, RASSF6, RBL2, RBM20, REEP2, RETREG1, RFK, RFNG, RFX5, RGP1, RGS16, RGS20, RGS6, RIMS3, RINL, RNF135, RNF144B, RNF185, RNF43, RPS6KA2, RSPH3, S100A11, S100A6, SACK1F, SAT1, SAT2, SATB1, SEC14L4, SEMA3F, SEMA3G, SEMA4G, SESN3, SFXN3, SH3TC1, SHANK2, SHC1, SHFL, SIDT2, SLC16A5, SLC24A1, SLC25A15, SLC25A30, SLC27A1, SLC29A3, SLC2A12, SLC33A2, SLC35D1, SLC35E2B, SLC37A1, SLC39A11, SLC43A2, SLC44A5, SLC4A3, SLC60A1, SLFN5, SMIM14, SMIM3, SMTNL2, SNN, SNX21, SNX29, SOCS4, SORCS2, SOWAHB, SOX12, SPPL3, SPRY1, SPRYD4, SRMS, SSH1, ST6GAL1, STARD10, STARD9, STN1, STX6, STYX, SUGCT, SYNC, SYNJ2BP, SYT17, SYTL2, SZT2, TAB3, TAP1, TBC1D17, TBCK, TCTA, TEP1, TFDP2, TFE3, TGFBR1, TGIF1, TINAGL1, TINCR, TLCD1, TM7SF2, TMEM117, TMEM129, TMEM134, TMEM150A, TMEM184C, TMEM229B, TMEM250, TMEM263, TMEM40, TMEM42, TMEM52, TMEM68, TMEM8B, TMOD2, TNFRSF6B, TNIP1, TOB1, TPCN2, TRIM2, TRIM5, TRIOBP, TRNP1, TRPM6, TSC22D1, TSPAN1, TSPAN14, TSPAN31, TTYH3, TUSC2, UBE2H, UFM1, UNC13B, UNC5B, URB1, UST, VAMP8, VCAN, VMAC, VPS13C, VSIR, WHRN, WIPF3, WIPI1, WWP1, YPEL2, YPEL3, YPEL5, ZBED2, ZBED6, ZBTB38, ZBTB4, ZDBF2, ZDHHC21, ZFP90, ZNF195, ZNF219, ZNF224, ZNF226, ZNF248, ZNF276, ZNF37A, ZNF383, ZNF385A, ZNF397, ZNF440, ZNF469, ZNF516, ZNF587, ZNF600, ZNF621, ZNF70, ZNF75D, ZNF791, ZSCAN2, ZSCAN30, ZSWIM4

Column: supp_gr.220533.117_Supplemental_File_S5_TP53-regulated_gene_classes.xlsx-Sheet1-Unnamed_5
Caption: Supplemental Material
Genes (368): ADA, ADAMTS16, ADGRF1, ADORA2B, ADPRHL1, AKAP3, AMN1, ANAPC13, ANAPC16, ANKIB1, AP1AR, ARB2A, ARL15, ARL2BP, ARL5A, ARLN, ASAH1, ATG4A, ATOX1, B4GALT2, BAG1, BATF2, BCAS4, BCL2L2, BECN1, BET1, BLOC1S4, BLOC1S6, BMERB1, BOLA3, BORCS7, BRD10, BRD3OS, C19orf12, C1orf50, C1orf53, C5orf24, C6orf120, CACNB4, CARNMT1, CAV2, CBS, CCDC69, CCNB1IP1, CCNI, CCNJ, CCNYL1, CD163L1, CD79B, CDC14B, CDNF, CELF5, CELSR3, CHCHD7, CIAO2A, CIAO2B, CMTM7, COA4, COBL, COPS9, COX14, COX16, COX20, COX6C, CPA4, CRIPT, CXCL1, CXCL8, CYB5D1, DAP, DEXI, DGKG, DLX4, DMKN, DNAAF3, DNAJC12, DNAJC22, DNAJC24, DPH3, DTD2, DUSP3, DYRK4, EEF1AKMT3, EHBP1, EIF4A2, ELK3, EMB, EOLA1, ERCC8, ERRFI1, FABP6, FAM167A, FAM171B, FAM174A, FAM217B, FAM227B, FAM25A, FAM89A, FOSB, FRMD5, FSCN2, FXN, GALNT5, GAREM1, GAS6, GDE1, GNA12, GNG12, GOLT1A, GPD1, GPR15, GPR176, GRHL3, GRK3, GRK5, GTF2H5, GTF3A, GTF3C6, HAS3, HDDC3, HIGD1A, HLA-DOA, HOMER1, HS3ST1, HSD17B1, HTR7, IBTK, IFT43, IL1R1, IMPACT, ISCA1, ITPRID2, JARID2, KIAA1191, KIAA1328, KIF3B, KLF3, KLHDC8B, KLHL29, KRTAP2-3, L3HYPDH, LAMTOR5, LDLRAD3, LRRC8B, LSM10, LTAP1, LURAP1L, LYRM1, LYRM7, LYSMD2, MALL, MAML3, MAP3K13, MAPK6, MAPKAP1, MAX, MICAL2, MID2, MIEN1, MINDY3, MISO1, MOSPD1, MREG, MTLN, MUC3A, MYC, MYCBP2, NDST1, NEURL1, NIPAL2, NMRK1, NRG1, NSMF, NTN4, NUAK1, NUS1, OAZ2, OGFRL1, OST4, OTUB2, OTUD6B, PABPC1, PABPC3, PACRGL, PAQR5, PARP11, PCDH7, PCED1A, PCTP, PEX2, PEX26, PHACTR2, PHOSPHO1, PIK3IP1, PLA2G12A, PLEKHA1, PLEKHA3, PLLP, PNPLA4, PPM1H, PPP1R14C, PPP1R15A, PPTC7, PRMT6, PRSS3, PSD3, PSKH1, PSMB10, PSPH, PTEN, PTPN4, RAB25, RAB28, RAP2A, RASSF3, RBM18, RC3H2, REXO2, RHOF, RHOQ, RILP, RILPL2, RIN3, RND3, RNF11, RNF125, RNF14, RNF141, RNF170, RNF182, RNF41, RNF7, ROM1, RPL41, RPRD1A, RSAD1, RSPO4, RWDD2B, RYK, S100A13, S100A14, S100A4, SAMD12, SAMD4A, SAMD5, SCN2A, SCOC, SDHAF3, SEC11C, SERTAD2, SFT2D3, SH2D2A, SH2D5, SH3BGR, SH3BGRL2, SH3RF1, SH3TC2, SHPRH, SIM2, SLC18B1, SLC25A23, SLC27A5, SLC30A1, SLC35D2, SLC35D4, SLC37A2, SLC67A2, SLC8A2, SLC9B2, SMIM20, SMIM26, SMIM29, SMIM30, SMIM8, SMKR1, SMUG1, SNX13, SPIRE1, SPRING1, SRRD, ST6GALNAC4, SYBU, SYNGAP1, SYT13, SZRD1, TAF13, TANK, TASP1, TBC1D14, TEAD2, TGFBR2, TIMM10B, TIMM8B, TIRAP, TLCD5, TM2D1, TMA7, TMED8, TMEM125, TMEM128, TMEM139, TMEM167A, TMEM167B, TMEM182, TMEM242, TMEM267, TMSB10, TMSB4X, TMTC2, TPST2, TRAPPC6B, TRIQK, TSPAN12, TSPAN17, TTC3, TTC39A, TTPAL, TYW3, UBE2D4, UBE2F, UBL3, UBL5, UFSP1, UHMK1, UQCC6, UQCRHL, USF3, USP46, VAMP2, VHL, VSNL1, VTI1B, WDR35, WDR72, WNT10A, WNT16, WNT9A, WSB2, WWC2, XPR1, ZBED3, ZBTB22, ZFAND6, ZFP36L1, ZNF25, ZNF28, ZNF286A, ZNF32, ZNF320, ZNF365, ZNF480, ZNF485, ZNF558, ZNF597, ZNF655, ZNF658, ZNF664, ZNF674, ZNF749, ZNF761, ZNF774, ZNF780A, ZNF875, ZNG1A, ZNG1E, ZNG1F, ZSCAN31, ZSCAN32

Column: supp_gr.220533.117_Supplemental_File_S5_TP53-regulated_gene_classes.xlsx-Sheet1-Unnamed_6
Caption: Supplemental Material
Genes (72): ACER2, AEN, ANKRA2, ANXA4, ASCC3, BAX, BBC3, BLOC1S2, BTG2, CATSPERG, CCDC90B, CCNG1, CDC42SE1, CDKN1A, CMBL, CYFIP2, DCP1B, DDB2, DRAM1, EDA2R, EML2, FAS, FBXO22, FDXR, FOSL1, GADD45A, GASK1B, GDF15, GRIN2C, HES2, HSPA4L, IKBIP, INKA2, IQCN, ISCU, MDM2, NOTCH1, NTPCR, NYNRIN, PANK1, PCNP, PGPEP1, PHLDA3, POLH, PPM1D, PRKX, PROM2, PTP4A1, RAB1A, REV3L, RNF19B, RPS27L, RRM2B, SCRIB, SESN1, SESN2, SLC12A4, SPATA18, STOM, SUSD6, SYTL1, TIGAR, TM7SF3, TNFRSF10A, TNFRSF10B, TNFRSF10C, TP53I3, TP53INP1, XPC, ZNF337, ZNF488, ZNF79

Column: supp_gr.220533.117_Supplemental_File_S5_TP53-regulated_gene_classes.xlsx-Sheet1-Unnamed_7
Caption: Supplemental Material
Genes (118): ABCA12, ACTA2, ADIRF, AK3, ALDH1A3, ANKRD65, APOBEC3H, ARHGAP42, ARPC2, ASTN2, AXL, BLCAP, CALR, CAMK2G, CASK, CAVIN2, CD82, CDC42BPG, CEL, CGB7, CLCA2, CMTM3, CNOT6, COBLL1, COL17A1, CPEB2, CROT, CRPPA, CSF1, CSNK1G1, CUEDC1, CYSRT1, DHRS3, DMTN, DQX1, DSCAML1, EDN2, EFCAB10, EI24, EPS8L2, GBE1, GM2A, GNA13, GPC1, GPD1L, GPR87, IER3, ITFG1, IZUMO1R, KCNN4, KCTD11, KLHDC7A, KLRG2, LCE1B, LCE1E, LCN15, LDB1, LIF, LYPD6B, MARVELD2, MBD6, MBNL2, MFGE8, MGRN1, MTA2, MYO9B, NHLH2, NINJ1, NUPR1, ORAI3, PADI4, PARD6B, PDE4C, PGF, PHPT1, PIDD1, PLK2, PLK3, PLXNB2, PMAIP1, PRDM1, PRKAB1, PRKD2, PSTPIP2, RAP2B, RHOD, RNF224, RXRA, S100A2, SBF1, SERINC5, SERPINB5, SERTAD1, SFN, SHANK2, SLC30A1, SMAD3, SULF2, TMEM253, TMEM63B, TMEM68, TMPRSS4, TRAF4, TRIAP1, TRIM26, TRIM32, TRIM55, TSKU, TSLIG3C, TSPEAR, TUBB6, VWCE, ZBTB7B, ZMAT3, ZNF33A, ZNF33B, ZNF423, ZNF524

Column: supp_gr.220533.117_Supplemental_File_S5_TP53-regulated_gene_classes.xlsx-Sheet1-Unnamed_8
Caption: Supplemental Material
Genes (1279): A2ML1, A4GALT, AAK1, ABAT, ABCA1, ABCB6, ABCC1, ABHD17C, ABHD2, ABHD4, ABLIM3, ABTB2, ABTB3, ACBD3, ACHE, ACKR2, ACTBL2, ACTN4, ACVR1, ADA2, ADAMTS13, ADAMTS7, ADARB1, ADGRF4, ADGRG1, ADM2, ADORA2B, ADPRHL1, ADRA2C, AFF1, AFF4, AGAP1, AGBL5, AHDC1, AHNAK, AHNAK2, AK1, AKAP8L, AKR1B10, AKR1B15, ALDH1L1, ALDH3A1, ALDH4A1, ALDH7A1, ALOX12B, ALOXE3, ALPK3, ALS2CL, AMOTL2, AMTN, AMZ2, ANAPC16, ANGPT4, ANGPTL4, ANK1, ANK3, ANKRD11, ANKRD35, ANXA1, ANXA2, ANXA3, AP3S1, APBB2, APLP1, APOBEC3C, APPBP2, APPL2, AQP3, ARF6, ARFGAP3, ARFGEF2, ARHGEF12, ARHGEF3, ARHGEF37, ARL14, ARL15, ARL2BP, ARL8A, ARL8B, ARLN, ARRDC1, ARRDC2, ARRDC4, ARSD, ARVCF, ASPG, ATF3, ATG13, ATG4A, ATOSA, ATP6V0C, ATP6V1D, ATXN1, ATXN3, AVPI1, B4GALT1, BACE1, BAG1, BAG3, BAIAP2L1, BAK1, BBS1, BCAS1, BCAS3, BCDIN3D, BCL10, BCL2L1, BCL2L11, BCL3, BCL9L, BCO1, BDKRB2, BEX2, BEX4, BHLHE40, BIK, BLNK, BMERB1, BMP1, BMPR2, BNIP3, BNIP3L, BORCS7, BRD10, BRMS1L, BSDC1, BTBD10, BTG1, C11orf68, C12orf76, C14orf132, C1QTNF6, C1orf116, C2orf68, C2orf76, C3orf52, C6orf132, C6orf52, C6orf89, CAB39, CACFD1, CACNG8, CALCOCO1, CALD1, CAMK1D, CAMSAP3, CAPG, CAPN1, CAPN13, CAPN2, CAPS, CAST, CASTOR1, CASZ1, CAT, CATSPERQ, CAV1, CAV2, CBLN3, CCDC120, CCDC125, CCDC186, CCDC51, CCDC6, CCDC60, CCDC71L, CCDC83, CCDC92, CCDC97, CCN1, CCN5, CCND1, CCNG2, CCNI, CCNK, CCNP, CCR7, CCS, CD24, CD44, CD55, CD58, CD59, CD68, CDC42, CDC42BPB, CDC42EP3, CDH16, CDH26, CDH3, CDIP1, CDK6, CDKN2B, CDSN, CEACAM1, CEACAM19, CEACAM5, CEACAM6, CEBPB, CELF3, CELSR1, CELSR2, CEMIP, CEMIP2, CEP170B, CERS5, CES2, CFAP144, CGNL1, CHFR, CHMP1B, CHRNA3, CHST15, CHST3, CIC, CIMAP3, CITED2, CLCF1, CLDN1, CLDN4, CLDN9, CLIC3, CLIP1, CLIP2, CLIP4, CLMN, CLN8, CLSTN2, CNOT8, COL2A1, COQ8A, CPEB4, CRACR2B, CRADD, CRELD1, CRISPLD2, CRKL, CRYAB, CSGALNACT1, CSNK1A1, CSNK1A1L, CSNK1G3, CST3, CTBP2, CTIF, CTNNBIP1, CTSL, CUL7, CUX1, CYB5D2, CYGB, CYP24A1, CYRIA, CYTH2, DAAM1, DAPK1, DAZAP2, DCAF4, DCAKD, DCLK1, DCTN5, DDA1, DDIT4, DDR1, DENND2D, DEPTOR, DGAT2, DGKA, DHRS2, DHX32, DIO2, DIP2B, DKK1, DLG5, DLGAP4, DMPK, DNAH3, DNAI3, DNAJB2, DNAJB5, DNAL4, DNASE1L1, DNM2, DORIP1, DPP9, DPYSL4, DSC2, DSE, DSEL, DSP, DTX2, DUSP10, DUSP11, DUSP14, DUSP16, DUSP3, DUSP4, DUSP5, DUSP6, DYRK1B, ECE1, ECHDC2, EDEM1, EEF2, EEIG1, EFNB1, EGLN3, EGR3, EIF2AK3, ELAPOR1, ELF3, ELFN2, ELL2, EMP1, ENSA, ENTPD6, EPAS1, EPC1, EPC2, EPHA2, EPHB3, EPHB4, EPHX1, EPPK1, EPS8L1, ERBB2, EREG, ERMP1, ERRFI1, ESPN, ESYT2, ETS2, ETV7, EXOC7, F11R, F2R, F8, FA2H, FADS1, FADS2, FADS3, FAM107B, FAM110C, FAM149B1, FAM168A, FAM171A1, FAM174B, FAM227B, FAT1, FAXDC2, FBXL18, FBXO2, FBXO25, FBXO32, FBXO33, FBXO44, FCGBP, FEZ1, FEZ2, FGF1, FGF13, FHL2, FIBCD1, FLCN, FLNA, FLVCR2, FLYWCH1, FMN1, FNBP1, FNBP1L, FNIP1, FOSL2, FOXA1, FOXK1, FOXN3, FOXO3, FRMD6, FRMD8, FRS2, FSTL4, FUNDC1, FUT8, FXYD3, FYN, FZD6, GABARAPL2, GABPB1, GABRD, GABRP, GAD1, GADD45B, GALNT10, GALNT11, GALNT2, GAMT, GAN, GAREM1, GAS7, GAST, GATA3, GCNT3, GDPD5, GEM, GGT6, GIPC1, GJB4, GJB5, GLCCI1, GLI4, GLIPR2, GLMP, GLS2, GLTP, GLUL, GMEB1, GNA14, GOLGA5, GOLGA7B, GOLGB1, GPR179, GPR37L1, GPR78, GPRC5A, GRAMD1A, GREB1, GRHL3, GRIK5, GRIN3B, GRINA, GSDMD, GSK3B, GSN, GSR, GSS, GSTM4, GSTZ1, GUCA1B, H2BC21, HAGH, HAS3, HBP1, HDAC11, HDAC5, HECW2, HEG1, HELZ2, HES1, HGSNAT, HHAT, HHATL, HIC1, HIF1A, HIGD1A, HILPDA, HIPK3, HIVEP1, HLA-DOA, HLA-DQB1, HMBOX1, HMCN2, HMOX1, HNMT, HPS1, HRAS, HS1BP3, HS3ST6, HSH2D, HSPB8, HSPG2, HTRA4, ID3, IDS, IER2, IER5, IER5L, IFFO2, IFIT2, IFITM10, IFT122, IFT20, IGF1R, IGFBP4, IGFL1, IL13RA1, IL18, IL1RN, IL4R, INAVA, INPP1, INPP4B, INPP5D, INSR, INSYN2A, IP6K2, IQANK1, IRF1, IRF2BP2, IRF2BPL, IRF6, IRGQ, ITCH, ITGA2, ITGA3, ITGAM, ITGB4, ITGB6, ITPKC, IVL, JAG1, JARID2, JCAD, JMY, JUN, JUNB, JUND, JUP, KANK3, KAT2B, KAZN, KCNF1, KCNG1, KCNK3, KCNK6, KCNN1, KCTD1, KCTD10, KDM4A, KDM4B, KDM5B, KDM6B, KDM7A, KHNYN, KIAA0513, KIAA1217, KIF3C, KIFC3, KITLG, KLF10, KLF13, KLF3, KLF4, KLF6, KLF7, KLF9, KLHL24, KLHL30, KLK6, KLK8, KLLN, KMT5B, KPNA7, KRT10, KRT13, KRT15, KRT16, KRT17, KRT19, KRT23, KRT3, KRT32, KRT4, KRT7, KRT80, KSR1, LACC1, LAMA3, LAMB3, LAMC1, LAMC2, LAMP3, LAMTOR1, LAMTOR4, LAPTM5, LATS2, LBX2, LCE1C, LCE1F, LCOR, LDHD, LDLRAD1, LDLRAP1, LEPROT, LHFPL2, LHX6, LIMA1, LIMK2, LITAF, LMCD1, LMNA, LMO7, LMTK3, LOXL1, LOXL4, LPP, LRATD1, LRATD2, LRP1, LRP10, LRP11, LRRC15, LRRC8A, LTBP1, LTBP2, LURAP1L, LXN, LY6D, LY6G6C, LYNX1, LYPD3, LYPLA2, LYRM1, LYRM9, LYST, MACC1, MAD1L1, MAF, MAFB, MAFF, MAFK, MAL2, MALL, MAP1LC3B, MAP2, MAP2K3, MAP2K4, MAP3K12, MAP3K14, MAP4K4, MAPK11, MAPK13, MAPK6, MAPRE3, MARCHF2, MARCHF5, MARCKS, MARF1, MAST4, MBD5, MBTPS1, MCC, MCL1, MCRIP1, MEAK7, MED13, MED13L, MED15, MED19, MED20, METTL27, MGAT5B, MGLL, MGST2, MIB2, MICAL2, MICALL1, MID2, MIDN, MIEN1, MIMS2, MINDY3, MINK1, MISP, MKNK2, MLF2, MLPH, MMP24OS, MMP28, MOB3A, MOSMO, MOSPD1, MOV10, MPRIP, MPZL2, MPZL3, MRAS, MREG, MRTFA, MSI2, MTFR1L, MTMR1, MTSS2, MUC5B, MUCL1, MVB12B, MVP, MXD1, MXD4, MYBPHL, MYEOV, MYH14, MYH9, MYL12A, MYO10, MYO18A, MYO1A, MYO1B, MYO1E, MYO5A, MYOF, MYPN, MZF1, NABP1, NACC2, NADSYN1, NANOS1, NARF, NATD1, NAV2, NCOA3, NCOA4, NDRG1, NDRG4, NDST1, NEBL, NECTIN1, NECTIN4, NEDD9, NEU1, NEURL1B, NFATC4, NFIL3, NFKBIA, NFX1, NGFR, NHSL3, NIBAN2, NICN1, NIM1K, NIPAL2, NMT2, NOCT, NODAL, NOS3, NOTCH3, NPAS1, NPR1, NPTXR, NR1D1, NR1H3, NRBP2, NTF4, NTN4, NTSR1, NUAK1, NUDT18, NXN, NXNL2, OCIAD2, OLFM2, OLFML3, OPN3, OPTN, OSBPL3, OSGIN1, OST4, OSTM1, OTUD1, OTULINL, OVOL1, OXTR, P2RY2, P2RY6, P3H2, P4HA2, PADI3, PALLD, PANK3, PAPLN, PAPSS2, PAQR7, PARD6G, PAX9, PBLD, PBXIP1, PCBP4, PCDH1, PCED1A, PCGF3, PCYT1A, PDCD4, PDE2A, PDGFA, PDLIM1, PERP, PEX39, PFKFB3, PHLDA1, PHLDB3, PHYHIP, PHYKPL, PI4K2A, PIAS3, PIGF, PIK3C2B, PIK3IP1, PIK3R3, PIM1, PINK1, PITPNM1, PKP1, PLAU, PLCD3, PLD1, PLD3, PLEC, PLEKHB1, PLEKHF1, PLEKHF2, PLEKHM1, PLIN4, PLLP, PLPP6, PLXNA1, PLXNA2, PLXNA4, PLXNB1, PLXNB3, PLXND1, PMEPA1, PML, PNPLA4, PNPLA8, PNPO, PNRC1, PODNL1, POLD4, POU2F3, POU3F1, PPL, PPP1R13L, PPP1R14C, PPP1R15A, PPP1R15B, PPP1R37, PPP1R3B, PPP2CB, PPP2R5B, PPY, PRAG1, PRICKLE2, PRICKLE4, PRKAB2, PRKAG2, PRKCA, PRKCH, PRKCZ, PRMT2, PROCR, PRODH, PRRG2, PRSS22, PRSS57, PRSS8, PRUNE1, PSCA, PSD3, PSD4, PSME4, PTAFR, PTCHD4, PTEN, PTGFRN, PTK2, PTK6, PTK7, PTPN14, PTPRE, PTPRF, PTPRH, PTPRN2, PTPRU, PVALB, PXDN, PXN, PYCARD, PYROXD2, QPRT, RAB10, RAB11FIP1, RAB27B, RAB31, RAB37, RAB5B, RABGGTA, RAD23B, RALA, RALB, RALGDS, RALGPS1, RALGPS2, RAMP1, RARG, RASAL1, RASD1, RASEF, RASGRP1, RASSF3, RB1CC1, RBM18, RBM38, RBMS1, RDH13, REEP2, RETREG3, RETSAT, REXO2, RFNG, RFX5, RFX7, RGS12, RGS20, RGS6, RHBDF1, RHBDF2, RHCG, RHOB, RHOC, RHOF, RHOQ, RHOV, RIBC1, RIN1, RIN2, RIOK3, RIT1, RMND5A, RND3, RNF11, RNF144B, RNF185, RNF19A, RNF223, RNF38, RNF39, RPH3AL, RPS6KL1, RPTN, RRAGC, RSPH3, RTCA, RTL5, RTL8C, RUNX1, RYBP, S100A14, S100A16, S100A4, S100A6, S100P, S1PR3, SACK1A, SACK1F, SACK1H, SALL4, SAMD4A, SAMD9, SASH1, SAT1, SAV1, SBK1, SBNO2, SDC1, SDC3, SDC4, SDK2, SDR9C7, SDSL, SEC14L2, SEC31A, SEMA3B, SEMA3C, SEMA4B, SEMA7A, SEPTIN9, SERHL2, SERINC2, SERINC3, SERPINA1, SERPINB1, SERPINB8, SERPINE1, SERPINF1, SESN3, SGPL1, SGPP1, SH2D3A, SH3BP2, SH3BP4, SH3BP5, SHB, SHC1, SHC4, SHFL, SHISA5, SHLD1, SIDT1, SIDT2, SIGLEC15, SIK1, SIPA1L3, SIRT2, SLC12A6, SLC22A23, SLC27A4, SLC28A1, SLC2A1, SLC2A10, SLC2A12, SLC31A2, SLC35D1, SLC35E1, SLC35F6, SLC38A2, SLC38A7, SLC39A13, SLC43A2, SLC52A1, SLC60A1, SLC7A5, SLC7A8, SLC8A1, SLC9A1, SLC9A4, SLC9A7, SMAD5, SMG6, SMIM14, SMIM29, SMIM5, SMOX, SMPD3, SMTN, SMTNL2, SMURF1, SNAI2, SNCAIP, SNCG, SNN, SNX19, SNX21, SNX29, SORBS1, SORCS2, SOWAHB, SOX4, SOX9, SPACA9, SPATA13, SPATA20, SPATA7, SPATS2L, SPECC1, SPIN1, SPINT1, SPIRE1, SPIRE2, SPNS2, SPOCK1, SPPL3, SPRN, SPRYD4, SPSB1, SPTSSB, SRC, SREBF2, SRF, SRGAP1, SRGAP3, SSUH2, ST3GAL1, ST6GALNAC2, STAG2, STARD5, STAT3, STAT4, STC1, STC2, STEAP3, STK17A, STK38L, STK40, STN1, STON2, STUM, STX3, STX5, STX6, SUCO, SUGCT, SUOX, SYK, SYNC, SYNPO, SYT7, SYT8, SYTL2, TAB2, TAB3, TACC2, TACSTD2, TANGO2, TAP1, TAX1BP1, TAX1BP3, TBC1D2, TBC1D22A, TBC1D9, TBX4, TCAIM, TCEA3, TCP11L1, TEAD1, TEAD3, TEF, TES, TFE3, TFEB, TGFA, TGFBI, TGFBR1, TGIF1, TGM1, TGM2, THBS3, THEMIS2, THSD4, TIMP2, TIMP3, TINAGL1, TINCR, TINF2, TKT, TM7SF2, TMBIM1, TMCC1, TMCC3, TMEM117, TMEM127, TMEM131, TMEM134, TMEM140, TMEM184A, TMEM184C, TMEM229B, TMEM40, TMEM43, TMEM45B, TMEM79, TMEM8B, TMOD3, TMSB4X, TNFAIP1, TNFAIP2, TNFAIP8, TNFRSF1A, TNFRSF21, TNIP1, TNS4, TNXB, TOB1, TOB2, TOM1, TOM1L2, TP53INP2, TRAFD1, TRAK1, TRAPPC6B, TRIB1, TRIB2, TRIM16, TRIM2, TRIM29, TRIM5, TRIM8, TRIOBP, TRIP10, TRIP6, TSC22D1, TSC22D2, TSC22D3, TSPAN1, TSPAN14, TSPAN31, TSPAN5, TSPYL1, TSPYL2, TTC39A, TTC7A, TTC9, TTYH3, TUBA4A, TUFT1, UBALD2, UBAP1, UBASH3B, UBE2H, UBTD1, UCP2, UFM1, UGT1A6, ULK1, UNC13B, UNC13D, UNC5B, UPK2, USP30, USP6NL, VAMP3, VAMP5, VAMP8, VANGL2, VEGFA, VEZF1, VGLL4, VPS28, VPS37B, VPS37C, VPS37D, VPS9D1, WASF2, WBP2, WDR1, WDR13, WDR41, WDR45, WDR81, WFDC2, WHRN, WIPF2, WIPI1, WSB1, WSB2, WWC3, WWP2, XBP1, XG, XIAP, XPR1, YIPF1, YPEL2, YPEL3, YPEL5, ZBED8L, ZBTB22, ZBTB46, ZDHHC3, ZDHHC5, ZDHHC7, ZER1, ZFAND3, ZFAND5, ZFAND6, ZFAT, ZFP36L1, ZFP36L2, ZFP90, ZFYVE1, ZG16B, ZKSCAN1, ZMIZ1, ZNF114, ZNF185, ZNF195, ZNF217, ZNF219, ZNF365, ZNF37A, ZNF385A, ZNF469, ZNF516, ZNF561, ZNF564, ZNF654, ZNF750, ZNFX1, ZNRF1, ZSWIM4, ZSWIM8, ZXDB
